Paper: PMC6331730
Gene lists read by software from the paper's tables and supplementary files (Rummagene). Names were converted to human gene symbols, whatever the organism studied; row order is not kept.

Column: EMBJ-38-e99876-s004.xlsx-Blatt1-Unnamed_1
Caption: cell cycle‐related kinases. The complete result of in vitro kinases profiling is given in **Table EV2**  Table EV2  Click here for additional data file
Genes (359): AAK1, ABL2, ACVR1, ACVR1B, ACVR2A, ACVR2B, ACVRL1, AKT1, AKT2, AKT3, ALK, ANKK1, AURKA, AURKB, AURKC, AXL, BLK, BMP2K, BMPR1A, BMPR1B, BMPR2, BMX, BRAF, BRSK1, BRSK2, BTK, BUB1, CAMK1, CAMK1D, CAMK1G, CAMK2A, CAMK2B, CAMK2D, CAMK2G, CAMK4, CAMKK1, CAMKK2, CASK, CDC42BPA, CDC42BPB, CDC42BPG, CDK11A, CDK11B, CDK13, CDK14, CDK15, CDK16, CDK17, CDK18, CDK2, CDK3, CDK4, CDK5, CDK7, CDK8, CDK9, CDKL1, CDKL2, CDKL3, CDKL5, CHEK1, CHEK2, CHUK, CILK1, CIT, CLK1, CLK2, CLK3, CLK4, COQ8A, COQ8B, CSF1R, CSK, CSNK1A1, CSNK1A1L, CSNK1D, CSNK1E, CSNK1G1, CSNK1G2, CSNK1G3, CSNK2A1, CSNK2A2, DAPK1, DAPK2, DAPK3, DCLK1, DCLK2, DCLK3, DDR1, DDR2, DMPK, DSTYK, DYRK1A, DYRK1B, DYRK2, EGFR, EIF2AK1, EIF2AK2, EPHA1, EPHA2, EPHA3, EPHA4, EPHA5, EPHA6, EPHA7, EPHA8, EPHB1, EPHB2, EPHB3, EPHB4, EPHB6, ERBB2, ERBB3, ERBB4, ERN1, FER, FES, FGFR1, FGFR2, FGFR3, FGFR4, FGR, FLT1, FLT3, FLT4, FRK, FYN, GAK, GRK1, GRK2, GRK3, GRK4, GRK7, GSK3A, GSK3B, HASPIN, HCK, HIPK1, HIPK2, HIPK3, HIPK4, HUNK, IGF1R, IKBKB, IKBKE, INSR, INSRR, IRAK1, IRAK3, IRAK4, ITK, KDR, KIT, LATS1, LATS2, LCK, LIMK1, LIMK2, LRRK2, LTK, LYN, MAK, MAP2K1, MAP2K2, MAP2K3, MAP2K4, MAP2K5, MAP2K6, MAP2K7, MAP3K1, MAP3K10, MAP3K11, MAP3K13, MAP3K15, MAP3K19, MAP3K2, MAP3K20, MAP3K3, MAP3K4, MAP3K5, MAP3K6, MAP3K9, MAP4K1, MAP4K2, MAP4K3, MAP4K4, MAP4K5, MAPK1, MAPK10, MAPK15, MAPK3, MAPK7, MAPK8, MAPK9, MAPKAPK2, MAPKAPK5, MARK1, MARK2, MARK3, MARK4, MAST1, MATK, MELK, MERTK, MET, MINK1, MKNK1, MKNK2, MST1, MST1R, MTOR, MUSK, MYLK, MYLK2, MYLK4, MYO3A, MYO3B, NEK1, NEK10, NEK11, NEK2, NEK3, NEK4, NEK5, NEK6, NEK7, NEK9, NIM1K, NLK, NTRK1, NTRK2, NTRK3, NUAK1, NUAK2, OSR1, PAK1, PAK2, PAK3, PAK4, PAK5, PAK6, PDGFRA, PDGFRB, PDPK1, PHKG1, PHKG2, PI4KB, PIK3C2B, PIK3C2G, PIK3C3, PIK3CA, PIK3CB, PIK3CD, PIK3CG, PIKFYVE, PIM1, PIM2, PIM3, PIP4K2B, PIP4K2C, PIP5K1A, PIP5K1C, PKMYT1, PKN1, PKN2, PLK1, PLK2, PLK3, PLK4, PRKCD, PRKCE, PRKCH, PRKCI, PRKCQ, PRKD1, PRKD2, PRKD3, PRKG1, PRKG2, PRKX, PTK2, PTK2B, PTK6, RAF1, RET, RIOK1, RIOK2, RIOK3, RIPK1, RIPK2, RIPK4, ROCK1, ROCK2, ROS1, RPS6KB1, SBK1, SGK1, SGK2, SGK3, SIK2, SIK3, SLK, SNRK, SRC, SRMS, SRPK1, SRPK2, SRPK3, STK10, STK11, STK16, STK17A, STK17B, STK24, STK25, STK26, STK3, STK32A, STK32B, STK32C, STK33, STK35, STK36, STK38L, STK39, SYK, TAOK1, TAOK2, TAOK3, TBK1, TEC, TEK, TESK1, TGFBR1, TGFBR2, TIE1, TLK1, TLK2, TNIK, TNK1, TNK2, TNNI3K, TRPM6, TSSK1B, TSSK3, TTK, TXK, TYRO3, ULK1, ULK2, ULK3, VRK2, WEE1, WEE2, WNK1, WNK2, WNK3, WNK4, ZAP70

Column: EMBJ-38-e99876-s004.xlsx-Blatt1-Unnamed_2
Caption: cell cycle‐related kinases. The complete result of in vitro kinases profiling is given in **Table EV2**  Table EV2  Click here for additional data file
Genes (388): AAK1, ABL1, ABL2, ACVR1, ACVR1B, ACVR2A, ACVR2B, ACVRL1, AKT1, AKT2, AKT3, ALK, ANKK1, AURKA, AURKB, AURKC, AXL, BLK, BMP2K, BMPR1A, BMPR1B, BMPR2, BMX, BRAF, BRSK1, BRSK2, BTK, BUB1, CAMK1, CAMK1D, CAMK1G, CAMK2A, CAMK2B, CAMK2D, CAMK2G, CAMK4, CAMKK1, CAMKK2, CASK, CDC42BPA, CDC42BPB, CDC42BPG, CDK11A, CDK11B, CDK13, CDK14, CDK15, CDK16, CDK17, CDK18, CDK19, CDK2, CDK3, CDK4, CDK5, CDK7, CDK8, CDK9, CDKL1, CDKL2, CDKL3, CDKL5, CHEK1, CHEK2, CHUK, CILK1, CIT, CLK1, CLK2, CLK3, CLK4, COQ8A, COQ8B, CSF1R, CSK, CSNK1A1, CSNK1A1L, CSNK1D, CSNK1E, CSNK1G1, CSNK1G2, CSNK1G3, CSNK2A1, CSNK2A2, DAPK1, DAPK2, DAPK3, DCLK1, DCLK2, DCLK3, DDR1, DDR2, DMPK, DSTYK, DYRK1A, DYRK1B, DYRK2, EGFR, EIF2AK1, EIF2AK2, EPHA1, EPHA2, EPHA3, EPHA4, EPHA5, EPHA6, EPHA7, EPHA8, EPHB1, EPHB2, EPHB3, EPHB4, EPHB6, ERBB2, ERBB3, ERBB4, ERN1, FER, FES, FGFR1, FGFR2, FGFR3, FGFR4, FGR, FLT1, FLT3, FLT4, FRK, FYN, GAK, GRK1, GRK2, GRK3, GRK4, GRK7, GSK3A, GSK3B, HASPIN, HCK, HIPK1, HIPK2, HIPK3, HIPK4, HUNK, IGF1R, IKBKB, IKBKE, INSR, INSRR, IRAK1, IRAK3, IRAK4, ITK, JAK1, JAK2, JAK3, KDR, KIT, LATS1, LATS2, LCK, LIMK1, LIMK2, LRRK2, LTK, LYN, MAK, MAP2K1, MAP2K2, MAP2K3, MAP2K4, MAP2K5, MAP2K6, MAP2K7, MAP3K1, MAP3K10, MAP3K11, MAP3K12, MAP3K13, MAP3K14, MAP3K15, MAP3K19, MAP3K2, MAP3K20, MAP3K3, MAP3K4, MAP3K5, MAP3K6, MAP3K7, MAP3K9, MAP4K1, MAP4K2, MAP4K3, MAP4K4, MAP4K5, MAPK1, MAPK10, MAPK11, MAPK12, MAPK13, MAPK14, MAPK15, MAPK3, MAPK4, MAPK6, MAPK7, MAPK8, MAPK9, MAPKAPK2, MAPKAPK5, MARK1, MARK2, MARK3, MARK4, MAST1, MATK, MELK, MERTK, MET, MINK1, MKNK1, MKNK2, MST1R, MTOR, MUSK, MYLK, MYLK2, MYLK3, MYLK4, MYO3A, MYO3B, NEK1, NEK10, NEK11, NEK2, NEK3, NEK4, NEK5, NEK6, NEK7, NEK9, NLK, NTRK1, NTRK2, NTRK3, NUAK1, NUAK2, OXSR1, PAK1, PAK2, PAK3, PAK4, PAK5, PAK6, PDGFRA, PDGFRB, PDPK1, PHKG1, PHKG2, PI4KB, PIK3C2B, PIK3C2G, PIK3C3, PIK3CA, PIK3CB, PIK3CD, PIK3CG, PIKFYVE, PIM1, PIM2, PIM3, PIP4K2B, PIP4K2C, PIP5K1A, PIP5K1C, PKMYT1, PKN1, PKN2, PLK1, PLK2, PLK3, PLK4, PNCK, PRKAA1, PRKAA2, PRKACA, PRKACB, PRKCD, PRKCE, PRKCH, PRKCI, PRKCQ, PRKD1, PRKD2, PRKD3, PRKG1, PRKG2, PRKX, PRP4K, PTK2, PTK2B, PTK6, RAF1, RET, RIOK1, RIOK2, RIOK3, RIPK1, RIPK2, RIPK4, ROCK1, ROCK2, ROS1, RPS6KA1, RPS6KA2, RPS6KA3, RPS6KA4, RPS6KA5, RPS6KA6, RPS6KB1, SBK1, SGK1, SGK2, SGK3, SIK1, SIK2, SLK, SNRK, SRC, SRMS, SRPK1, SRPK2, SRPK3, STK10, STK11, STK16, STK17A, STK17B, STK24, STK25, STK26, STK3, STK32A, STK32B, STK32C, STK33, STK35, STK36, STK38, STK38L, STK39, STK4, SYK, TAOK1, TAOK2, TAOK3, TBK1, TEC, TEK, TESK1, TGFBR1, TGFBR2, TIE1, TLK1, TLK2, TNIK, TNK1, TNK2, TNNI3K, TRPM6, TSSK1B, TSSK3, TTK, TXK, TYK2, TYRO3, ULK1, ULK2, ULK3, VRK2, WEE1, WEE2, WNK1, WNK2, WNK3, WNK4, YES1, ZAP70
